Paper: PMC7265345 (part 9 of 9)
Source: Rummagene, which extracts columns of genes from supplementary tables. Genes are given as human symbols even where the study used another organism, and not in the table's order.

Column: 41598_2020_65638_MOESM7_ESM.xlsx-2_All_T24vsT1_allevents-GeneID
Caption: Supplementary Table S7
Genes (517): ABI2, ACAD10, ACSF3, ACTR3B, ADRM1, AGBL3, AGPAT4, AGPAT5, AGPS, AHI1, ALG13, ANK3, ANKRD12, ANKZF1, ANLN, ANXA2, ANXA4, AP1G1, AP3S2, APBB2, APC, ARFGAP2, ARFIP1, ARGLU1, ARHGEF40, ASPH, ATG4B, ATG9A, ATP13A3, ATP5PB, ATRIP, AVL9, B3GALNT2, BAG1, BBC3, BCAR1, BCKDK, BEX3, BNC2, BPTF, BRCC3, BRPF3, BTN3A3, C16orf46, C2CD3, C9orf85, CA13, CALCRL, CALD1, CAMSAP1, CAP2, CAPN7, CARD8, CARF, CARS2, CASP4, CAST, CASTOR1, CBLB, CBX1, CCDC14, CCDC150, CCDC157, CCDC66, CCDC91, CCNT2, CD47, CDC25B, CDH11, CDK12, CDK5RAP3, CENPS-CORT, CENPT, CEP192, CEP250, CFAP410, CGGBP1, CHEK1, CHKA, CHM, CHN1, CIC, CLASP1, CLDN15, CLDND1, CLN6, CLSPN, CLYBL, CNIH1, CNIH2, COA8, COASY, COBL, COPB2, COPE, COPS3, COQ9, COX17, CPSF7, CREBZF, CREM, CRYBG3, CSDE1, CSPP1, CTDSP2, CTNNA1, CTNND1, CTPS1, CYRIB, DCAF1, DCTD, DDHD2, DDX46, DEAF1, DEF8, DENND4B, DERL2, DGKH, DHFR, DIABLO, DNAJB14, DNASE1L1, DNPEP, DOCK7, DPM2, DPYD, DYRK1A, EFCAB11, EFNA1, EGF, EIF4A2, EIF4E2, EIF4G2, ELP4, EMP3, ENO3, ERP29, EVA1C, EXOG, EXOSC8, EYA4, F3, FAM111B, FAM204A, FAM86B1, FAS, FASTK, FBXO28, FGFR1, FHOD3, FIS1, FKBP1B, FKBP9, FLOT1, FLT3LG, FOXM1, FPGS, FSD1L, FSTL1, FTO, FUBP1, GABPA, GABPB1, GABPB2, GALE, GAPVD1, GARNL3, GEMIN2, GFM2, GMPR2, GNB1L, GNE, GPANK1, GSN, GSTM4, GTF2F2, GTF2H3, GTF2I, HACE1, HAT1, HDAC10, HDAC9, HDLBP, HM13, HMGB1, HMGCR, HMGN2, HNRNPA2B1, HNRNPDL, HSCB, HSD17B6, HUWE1, IFT22, IGF2BP2, IL6, ILDR2, IMPDH1, ING4, INTS14, INTS7, ISOC2, ITGA7, ITGAE, ITGB3BP, IVNS1ABP, KANSL2, KAT2A, KDM8, KIAA0232, KIAA0408, KIAA0586, KIAA1191, KIAA1217, KIFC3, KMT2B, KMT2D, KYAT1, LAMTOR2, LDLR, LIN52, LMBR1, LMCD1, LOXL1, LRRC27, LRRC75A, LYST, MACROH2A1, MARCHF7, MAST2, MBNL1, MDM2, MED1, MED12L, MED30, MEMO1, MEST, METTL5, MFF, MGA, MINDY1, MNAT1, MOB1B, MOK, MR1, MRPS17, MRPS33, MSANTD3, MT1X, MTHFSD, MTIF2, MTIF3, MTX2, MXRA8, MYL6, MYLK2, MYSM1, NAA10, NAA20, NAF1, NAT1, NBPF9, NCK1, NCOA1, NDUFAF6, NEK11, NEURL4, NFATC2IP, NID2, NINJ1, NME1-NME2, NME6, NMRK1, NOD1, NOP56, NR2C2AP, NRM, NRP1, NT5C3B, NUMA1, NUMB, NUP35, NUP42, NUP62CL, OCEL1, OGDH, OPA1, OSBPL3, OXA1L, PABPC4, PACSIN2, PALM, PAQR3, PAQR6, PARK7, PCNA, PDE8A, PDGFA, PDPR, PEF1, PER3, PHF20, PHF21A, PHLDB1, PILRB, PIP4P2, PIP5K1A, PKM, PLCD4, PLSCR1, POLG, POLL, PPCDC, PPFIA2, PPIA, PPIP5K2, PPOX, PPP1R16A, PPP3CB, PPP6R2, PRC1, PRDM4, PRKAB2, PRKAR2B, PRMT1, PROSER3, PRR14, PSMA4, PSMC2, PSMD9, PSPH, PTCD2, PTCH1, PTMS, PTS, PUM2, PUS1, PUS7, PUS7L, PXN, PYCR1, RAB30, RABGGTB, RACGAP1, RAD51C, RAPGEF1, RBM14, RBM3, RBM33, RGL1, RNF121, RNF123, RNF167, RNF214, RPL10, RPL10A, RPL12, RPL13A, RPL14, RPL22, RPL34, RPLP0, RPLP2, RPS15, RPS19, RPS2, RPS24, RPS27, RPS8, RPUSD3, RRP8, RTF2, SAP30BP, SAR1A, SCAF1, SCD, SCHIP1, SEC22C, SEC31B, SEMA3C, SEPHS1, SEPTIN2, SEPTIN7, SERINC5, SETD2, SETD5, SFMBT1, SGMS2, SHC1, SIN3B, SLC11A2, SLC12A4, SLC20A1, SLC24A1, SLC26A9, SLC35A3, SLC37A3, SLC47A1, SLC71A1, SMAD6, SMARCA2, SMC4, SNF8, SNRNP70, SNX16, SNX5, SORBS2, SPIDR, SRRM1, SRSF3, SSR2, STRADA, STX17, STYX, SUGT1, SUN2, SYDE1, TBC1D12, TBCEL, TCEAL8, TCF20, TCTN1, TDG, TEAD1, TENT2, TESK2, TIMM9, TLE1, TMEM116, TMEM120A, TMEM138, TMEM147, TMEM225B, TMEM267, TMEM268, TMEM41A, TMEM50B, TMEM65, TNNT1, TOP6BL, TOPBP1, TOPORS, TOR2A, TPM3, TPRA1, TPT1, TRAPPC1, TRAPPC2L, TRDMT1, TRIM16, TRIM2, TRMO, TRMT1, TRMT11, TRMT2B, TSEN15, TSEN2, TSLIG1, TSPAN17, TTF2, TTLL3, TUBA1A, TUBGCP2, TXLNA, TXN2, TXNL4A, TYK2, UBAC2, UBAP2, UBAP2L, UBE2D1, UBE2V1, UBE3A, UBQLN1, UBXN6, UEVLD, UGP2, UNK, UNKL, UPP1, UQCRQ, USP10, VDAC3, VEGFB, VPS13B, VPS54, WARS1, WDR73, XBP1, XRN1, YEATS2, ZBTB37, ZBTB38, ZFAND6, ZFYVE21, ZGRF1, ZMYM4, ZNF202, ZNF225, ZNF248, ZNF266, ZNF33A, ZNF33B, ZNF383, ZNF561, ZNF562, ZNF568, ZNF608, ZNF610, ZNF644, ZNF696, ZNF707, ZNF740, ZNF75A, ZNF814, ZNG1F, ZSWIM7, ZZZ3

Column: 41598_2020_65638_MOESM7_ESM.xlsx-2_All_T24vsT1_allevents-Gene_name
Caption: Supplementary Table S7
Genes (518): ABI2, ACAD10, ACSF3, ACTR3B, ADRM1, AGBL3, AGPAT4, AGPAT5, AGPS, AHI1, ALG13, ANK3, ANKRD12, ANKZF1, ANLN, ANXA2, ANXA4, AP1G1, AP3S2, APBB2, APC, ARFGAP2, ARFIP1, ARGLU1, ARHGEF40, ASPH, ATG4B, ATG9A, ATP13A3, ATP5PB, ATRIP, AVL9, B3GALNT2, BAG1, BBC3, BCAR1, BCKDK, BEX3, BNC2, BORCS8-MEF2B, BPTF, BRCC3, BRPF3, BTN3A3, C16orf46, C2CD3, C9orf85, CA13, CALCRL, CALD1, CAMSAP1, CAP2, CAPN7, CARD8, CARF, CARS2, CASP4, CAST, CASTOR1, CBLB, CBX1, CCDC14, CCDC150, CCDC157, CCDC66, CCDC91, CCNT2, CD47, CDC25B, CDH11, CDK12, CDK5RAP3, CENPS-CORT, CENPT, CEP192, CEP250, CFAP410, CGGBP1, CHEK1, CHKA, CHM, CHN1, CIC, CLASP1, CLDN15, CLDND1, CLN6, CLSPN, CLYBL, CNIH1, CNIH2, COA8, COASY, COBL, COPB2, COPE, COPS3, COQ9, COX17, CPSF7, CREBZF, CREM, CRYBG3, CSDE1, CSPP1, CTDSP2, CTNNA1, CTNND1, CTPS1, CYRIB, DCAF1, DCTD, DDHD2, DDX46, DEAF1, DEF8, DENND4B, DERL2, DGKH, DHFR, DIABLO, DNAJB14, DNASE1L1, DNPEP, DOCK7, DPM2, DPYD, DYRK1A, EFCAB11, EFNA1, EGF, EIF4A2, EIF4E2, EIF4G2, ELP4, EMP3, ENO3, ERP29, EVA1C, EXOG, EXOSC8, EYA4, F3, FAM111B, FAM204A, FAM86B1, FAS, FASTK, FBXO28, FGFR1, FHOD3, FIS1, FKBP1B, FKBP9, FLOT1, FLT3LG, FOXM1, FPGS, FSD1L, FSTL1, FTO, FUBP1, GABPA, GABPB1, GABPB2, GALE, GAPVD1, GARNL3, GEMIN2, GFM2, GMPR2, GNB1L, GNE, GPANK1, GSN, GSTM4, GTF2F2, GTF2H3, GTF2I, HACE1, HAT1, HDAC10, HDAC9, HDLBP, HM13, HMGB1, HMGCR, HMGN2, HNRNPA2B1, HNRNPDL, HSCB, HSD17B6, HUWE1, IFT22, IGF2BP2, IL6, ILDR2, IMPDH1, ING4, INTS14, INTS7, ISOC2, ITGA7, ITGAE, ITGB3BP, IVNS1ABP, KANSL2, KAT2A, KDM8, KIAA0232, KIAA0408, KIAA0586, KIAA1191, KIAA1217, KIFC3, KMT2B, KMT2D, KYAT1, LAMTOR2, LDLR, LIN52, LMBR1, LMCD1, LOXL1, LRRC27, LRRC75A, LYST, MACROH2A1, MARCHF7, MAST2, MBNL1, MDM2, MED1, MED12L, MED30, MEMO1, MEST, METTL5, MFF, MGA, MINDY1, MNAT1, MOB1B, MOK, MR1, MRPS17, MRPS33, MSANTD3, MT1X, MTHFSD, MTIF2, MTIF3, MTX2, MXRA8, MYL6, MYLK2, MYSM1, NAA10, NAA20, NAF1, NAT1, NBPF9, NCK1, NCOA1, NDUFAF6, NEK11, NEURL4, NFATC2IP, NID2, NINJ1, NME1-NME2, NME6, NMRK1, NOD1, NOP56, NR2C2AP, NRM, NRP1, NT5C3B, NUMA1, NUMB, NUP35, NUP42, NUP62CL, OCEL1, OGDH, OPA1, OSBPL3, OXA1L, PABPC4, PACSIN2, PALM, PAQR3, PAQR6, PARK7, PCNA, PDE8A, PDGFA, PDPR, PEF1, PER3, PHF20, PHF21A, PHLDB1, PILRB, PIP4P2, PIP5K1A, PKM, PLCD4, PLSCR1, POLG, POLL, PPCDC, PPFIA2, PPIA, PPIP5K2, PPOX, PPP1R16A, PPP3CB, PPP6R2, PRC1, PRDM4, PRKAB2, PRKAR2B, PRMT1, PROSER3, PRR14, PSMA4, PSMC2, PSMD9, PSPH, PTCD2, PTCH1, PTMS, PTS, PUM2, PUS1, PUS7, PUS7L, PXN, PYCR1, RAB30, RABGGTB, RACGAP1, RAD51C, RAPGEF1, RBM14, RBM3, RBM33, RGL1, RNF121, RNF123, RNF167, RNF214, RPL10, RPL10A, RPL12, RPL13A, RPL14, RPL22, RPL34, RPLP0, RPLP2, RPS15, RPS19, RPS2, RPS24, RPS27, RPS8, RPUSD3, RRP8, RTF2, SAP30BP, SAR1A, SCAF1, SCD, SCHIP1, SEC22C, SEC31B, SEMA3C, SEPHS1, SEPTIN7, SERINC5, SETD2, SETD5, SFMBT1, SGMS2, SHC1, SIN3B, SLC11A2, SLC12A4, SLC20A1, SLC24A1, SLC26A9, SLC35A3, SLC37A3, SLC47A1, SLC71A1, SMAD6, SMARCA2, SMC4, SNF8, SNRNP70, SNX16, SNX5, SORBS2, SPIDR, SRRM1, SRSF3, SSR2, STRADA, STX17, STYX, SUGT1, SUN2, SYDE1, TBC1D12, TBCEL, TCEAL8, TCF20, TCTN1, TDG, TEAD1, TENT2, TESK2, TIMM9, TLE1, TMEM116, TMEM120A, TMEM138, TMEM147, TMEM225B, TMEM267, TMEM268, TMEM41A, TMEM50B, TMEM65, TNNT1, TOP6BL, TOPBP1, TOPORS, TOR2A, TPM3, TPRA1, TPT1, TRAPPC1, TRAPPC2L, TRDMT1, TRIM16, TRIM2, TRMO, TRMT1, TRMT11, TRMT2B, TSEN15, TSEN2, TSLIG1, TSPAN17, TSTD3P, TTF2, TTLL3, TUBA1A, TUBGCP2, TXLNA, TXN2, TXNL4A, TYK2, UBAC2, UBAP2, UBAP2L, UBE2D1, UBE2V1, UBE3A, UBQLN1, UBXN6, UEVLD, UGP2, UNK, UNKL, UPP1, UQCRQ, USP10, VDAC3, VEGFB, VPS13B, VPS54, WARS1, WDR73, XBP1, XRN1, YEATS2, ZBTB37, ZBTB38, ZFAND6, ZFYVE21, ZGRF1, ZMYM4, ZNF202, ZNF225, ZNF248, ZNF266, ZNF33A, ZNF33B, ZNF383, ZNF561, ZNF562, ZNF568, ZNF608, ZNF610, ZNF644, ZNF696, ZNF707, ZNF740, ZNF75A, ZNF814, ZNG1F, ZSWIM7, ZZZ3

Column: 41598_2020_65638_MOESM7_ESM.xlsx-3_RNA_processing_and_translatio-RNA_processing_and_translation_genes_changing_splicing_upon_radiation
Caption: Supplementary Table S7
Genes (124): ADRM1, ANKRD12, ARGLU1, C16orf46, C9orf85, CARS2, CAST, CCDC150, CCDC157, CCNT2, CDK12, CLDND1, CPSF7, CREBZF, CSDE1, DDX46, DEAF1, EFCAB11, EIF4A2, EIF4E2, EIF4G2, ELP4, EXOG, EXOSC8, FAM111B, FAM204A, FBXO28, FOXM1, FTO, FUBP1, GABPA, GEMIN2, GPANK1, GTF2F2, GTF2H3, GTF2I, HNRNPA2B1, HNRNPDL, INTS7, IVNS1ABP, KIAA0232, KIAA0408, LIN52, LRRC27, LRRC75A, MBNL1, MED1, MED30, MNAT1, MSANTD3, MTHFSD, MTIF2, MTIF3, NAF1, NBPF9, NCOA1, NEURL4, NOP56, NR2C2AP, NT5C3B, OCEL1, PABPC4, PAQR6, PCNA, PPP6R2, PRDM4, PROSER3, PTCD2, PUM2, PUS1, PUS7, PUS7L, RBM3, RBM33, RPL10, RPL10A, RPL12, RPL13A, RPL14, RPL22, RPL34, RPLP0, RPLP2, RPS15, RPS19, RPS2, RPS24, RPS27, RPS8, RPUSD3, RRP8, SCAF1, SCHIP1, SEPHS1, SETD2, SNRNP70, SRRM1, SRSF3, TBCEL, TCEAL8, TEAD1, TENT2, TMEM147, TMEM267, TMEM41A, TOPORS, TRDMT1, TRMO, TRMT1, TRMT11, TRMT2B, TSEN15, TSEN2, TSLIG1, TSTD3P, TTF2, TXNL4A, UBAP2, WARS1, XBP1, XRN1, ZFYVE21, ZGRF1, ZNF202

Column: 41598_2020_65638_MOESM7_ESM.xlsx-5_All_T1_vs_T0_A3SS-GeneID; 41598_2020_65638_MOESM7_ESM.xlsx-5_All_T1_vs_T0_A3SS-geneSymbol
Caption: Supplementary Table S7
Genes (12): ATP2C1, BLTP1, DNAH5, EFNA1, ERMARD, GMIP, OSBPL7, RAP1GAP2, SNX21, TRERF1, ZNF180, ZNF707

Column: 41598_2020_65638_MOESM7_ESM.xlsx-6_All_T1_vs_T0_MXE-GeneID
Caption: Supplementary Table S7
Genes (19): ABCD4, AIRIM, CCDC66, EIF3E, ELMO3, KAT2A, LCORL, LDLR, METAP1, NAA20, ODAD4, PIKFYVE, PUS7, RBM3, SIRAL2, UBE2D4, VPS37C, XNDC1N, XRRA1

Column: 41598_2020_65638_MOESM7_ESM.xlsx-6_All_T1_vs_T0_MXE-geneSymbol
Caption: Supplementary Table S7
Genes (18): ABCD4, AIRIM, CCDC66, EIF3E, ELMO3, KAT2A, LCORL, LDLR, METAP1, NAA20, ODAD4, PIKFYVE, PUS7, RBM3, SIRAL2, UBE2D4, VPS37C, XRRA1

Column: 41598_2020_65638_MOESM7_ESM.xlsx-8_All_T1_vs_T0_SE-GeneID
Caption: Supplementary Table S7
Genes (113): ADGRA3, AGBL3, AGPAT4, ANK3, ANO6, ARFIP2, ARGLU1, ARHGEF40, ATG16L1, ATR, AXL, BCAR1, BNC2, BRCA2, BRMS1, C16orf46, C9orf85, CCDC157, CD44, CEP85, CETN3, CHM, CLDND1, CREB5, CREBBP, CREM, DCTD, DDO, DDX46, DESI1, DHX58, DIABLO, DNASE1L1, DYRK1A, EFNA1, EIF3M, EPB41, EWSR1, F3, FAM110B, FANCB, FBXW11, GLS, HDAC10, HDX, HMGB1, IKZF4, INPP5K, ITGA7, KAT2A, LDLR, LNX2, LUC7L2, MBD5, MICAL1, MMS19, MYG1, NAA20, NAPB, NCS1, NEU3, NFATC2IP, NIPBL, NPLOC4, NUP58, P2RX7, PBX1, PDXK, PER3, PHF20, PIBF1, PIGN, PIKFYVE, POLG, POLL, POLQ, PPIP5K1, PRC1, PRKAB2, PSPH, PTPRA, PTS, RAB5B, RNF121, SCAF1, SCD, SERAC1, SIRAL2, SLC71A1, SNCAIP, SPIDR, TAF6, TBCEL, TBXAS1, TCF20, TEX10, TGFB2, TRIM39, TRMO, TSPAN14, TUBD1, UBAP2L, UBE2D4, UBXN2A, WDR27, WDR73, XRRA1, ZBTB41, ZMYM4, ZNF397, ZNF724, ZNF75A, ZNF875

Column: 41598_2020_65638_MOESM7_ESM.xlsx-8_All_T1_vs_T0_SE-geneSymbol
Caption: Supplementary Table S7
Genes (114): ADGRA3, AGBL3, AGPAT4, ANK3, ANO6, ARFIP2, ARGLU1, ARHGEF40, ATG16L1, ATR, AXL, BCAR1, BNC2, BORCS8-MEF2B, BRCA2, BRMS1, C16orf46, C9orf85, CCDC157, CD44, CEP85, CETN3, CHM, CLDND1, CREB5, CREBBP, CREM, DCTD, DDO, DDX46, DESI1, DHX58, DIABLO, DNASE1L1, DYRK1A, EFNA1, EIF3M, EPB41, EWSR1, F3, FAM110B, FANCB, FBXW11, GLS, HDAC10, HDX, HMGB1, IKZF4, INPP5K, ITGA7, KAT2A, LDLR, LNX2, LUC7L2, MBD5, MICAL1, MMS19, MYG1, NAA20, NAPB, NCS1, NEU3, NFATC2IP, NIPBL, NPLOC4, NUP58, P2RX7, PBX1, PDXK, PER3, PHF20, PIBF1, PIGN, PIKFYVE, POLG, POLL, POLQ, PPIP5K1, PRC1, PRKAB2, PSPH, PTPRA, PTS, RAB5B, RNF121, SCAF1, SCD, SERAC1, SIRAL2, SLC71A1, SNCAIP, SPIDR, TAF6, TBCEL, TBXAS1, TCF20, TEX10, TGFB2, TRIM39, TRMO, TSPAN14, TUBD1, UBAP2L, UBE2D4, UBXN2A, WDR27, WDR73, XRRA1, ZBTB41, ZMYM4, ZNF397, ZNF724, ZNF75A, ZNF875

Column: 41598_2020_65638_MOESM7_ESM.xlsx-9_All_T24_vs_T1_A3SS-GeneID; 41598_2020_65638_MOESM7_ESM.xlsx-9_All_T24_vs_T1_A3SS-geneSymbol
Caption: Supplementary Table S7
Genes (12): C2CD3, CLDND1, DOCK7, EFNA1, GPANK1, MTIF3, MYL6, RPS15, TMEM268, UBE3A, ZFAND6, ZNF707

Column: 41598_2020_65638_MOESM7_ESM.xlsx-10_All_T24_vs_T1_A5SS-GeneID
Caption: Supplementary Table S7
Genes (23): CARF, CCNT2, COPS3, ELP4, FASTK, HMGN2, ING4, KAT2A, MT1X, MYL6, NOP56, NRM, PKM, PUS7, RNF214, RPL12, SEPTIN2, SLC12A4, SNF8, TRMT1, UPP1, ZNF561, ZNF740

Column: 41598_2020_65638_MOESM7_ESM.xlsx-10_All_T24_vs_T1_A5SS-geneSymbol
Caption: Supplementary Table S7
Genes (22): CARF, CCNT2, COPS3, ELP4, FASTK, HMGN2, ING4, KAT2A, MT1X, MYL6, NOP56, NRM, PKM, PUS7, RNF214, RPL12, SLC12A4, SNF8, TRMT1, UPP1, ZNF561, ZNF740

Column: 41598_2020_65638_MOESM7_ESM.xlsx-11_All_T24_vs_T1_MXE-GeneID
Caption: Supplementary Table S7
Genes (122): ACAD10, ANKZF1, ANXA2, APC, ATG4B, ATG9A, CA13, CALCRL, CAMSAP1, CAP2, CARD8, CAST, CBLB, CBX1, CCDC66, CCDC91, CDK12, CPSF7, CREM, CSPP1, CTNNA1, CTPS1, DDX46, DEF8, DIABLO, EGF, EIF4A2, EIF4G2, EXOSC8, FAM86B1, FASTK, FLOT1, FOXM1, FPGS, FSTL1, FUBP1, GABPB2, GEMIN2, GSN, GTF2F2, GTF2H3, HAT1, HDAC10, HDLBP, HMGN2, HSCB, INTS7, ITGAE, ITGB3BP, KDM8, KIAA1217, LDLR, LYST, MACROH2A1, MARCHF7, MFF, MOB1B, MTIF3, MYL6, MYLK2, MYSM1, NAA10, NAA20, NAT1, NBPF9, NINJ1, NME1-NME2, NT5C3B, NUMA1, NUP35, OCEL1, OGDH, PAQR6, PARK7, PCNA, PHF20, PPCDC, PPIA, PRDM4, PRMT1, PSMA4, PSMD9, PSPH, PTMS, PUS7, RAD51C, RAPGEF1, RBM33, RPL14, RPL22, RPL34, RPS19, RPS2, RPS24, RPS8, SEPTIN2, SIN3B, SLC24A1, SLC26A9, SNX5, SPIDR, STYX, TBCEL, TEAD1, TESK2, TMEM225B, TNNT1, TPRA1, TRDMT1, TRIM16, TSEN2, TSLIG1, TXLNA, UBAP2L, UPP1, VEGFB, YEATS2, ZNF383, ZNF562, ZNF610, ZNF644, ZNG1F

Column: 41598_2020_65638_MOESM7_ESM.xlsx-11_All_T24_vs_T1_MXE-geneSymbol
Caption: Supplementary Table S7
Genes (121): ACAD10, ANKZF1, ANXA2, APC, ATG4B, ATG9A, CA13, CALCRL, CAMSAP1, CAP2, CARD8, CAST, CBLB, CBX1, CCDC66, CCDC91, CDK12, CPSF7, CREM, CSPP1, CTNNA1, CTPS1, DDX46, DEF8, DIABLO, EGF, EIF4A2, EIF4G2, EXOSC8, FAM86B1, FASTK, FLOT1, FOXM1, FPGS, FSTL1, FUBP1, GABPB2, GEMIN2, GSN, GTF2F2, GTF2H3, HAT1, HDAC10, HDLBP, HMGN2, HSCB, INTS7, ITGAE, ITGB3BP, KDM8, KIAA1217, LDLR, LYST, MACROH2A1, MARCHF7, MFF, MOB1B, MTIF3, MYL6, MYLK2, MYSM1, NAA10, NAA20, NAT1, NBPF9, NINJ1, NME1-NME2, NT5C3B, NUMA1, NUP35, OCEL1, OGDH, PAQR6, PARK7, PCNA, PHF20, PPCDC, PPIA, PRDM4, PRMT1, PSMA4, PSMD9, PSPH, PTMS, PUS7, RAD51C, RAPGEF1, RBM33, RPL14, RPL22, RPL34, RPS19, RPS2, RPS24, RPS8, SIN3B, SLC24A1, SLC26A9, SNX5, SPIDR, STYX, TBCEL, TEAD1, TESK2, TMEM225B, TNNT1, TPRA1, TRDMT1, TRIM16, TSEN2, TSLIG1, TXLNA, UBAP2L, UPP1, VEGFB, YEATS2, ZNF383, ZNF562, ZNF610, ZNF644, ZNG1F

Column: 41598_2020_65638_MOESM7_ESM.xlsx-12_All_T24_vs_T1_RI-GeneID; 41598_2020_65638_MOESM7_ESM.xlsx-12_All_T24_vs_T1_RI-geneSymbol
Caption: Supplementary Table S7
Genes (24): BCKDK, CENPT, CREBZF, MAST2, MXRA8, NID2, PLCD4, RBM3, RNF123, RNF214, RPL10A, RPL13A, RPS2, SAP30BP, SCHIP1, SEC31B, TDG, TOPBP1, TRAPPC2L, TTLL3, TUBA1A, WDR73, XBP1, ZSWIM7

Column: 41598_2020_65638_MOESM7_ESM.xlsx-13_All_T24_vs_T1_SE-GeneID
Caption: Supplementary Table S7
Genes (390): ABI2, ACSF3, ACTR3B, ADRM1, AGBL3, AGPAT4, AGPAT5, AGPS, AHI1, ALG13, ANK3, ANKRD12, ANLN, ANXA2, ANXA4, AP1G1, AP3S2, APBB2, ARFGAP2, ARFIP1, ARGLU1, ARHGEF40, ASPH, ATP13A3, ATP5PB, ATRIP, AVL9, B3GALNT2, BAG1, BBC3, BCAR1, BEX3, BNC2, BPTF, BRCC3, BRPF3, BTN3A3, C16orf46, C9orf85, CALCRL, CALD1, CAP2, CAPN7, CARS2, CASP4, CAST, CASTOR1, CBLB, CCDC14, CCDC150, CCDC157, CCDC91, CD47, CDC25B, CDH11, CDK5RAP3, CENPS-CORT, CEP192, CEP250, CFAP410, CGGBP1, CHEK1, CHKA, CHM, CHN1, CIC, CLASP1, CLDN15, CLDND1, CLN6, CLSPN, CLYBL, CNIH1, CNIH2, COA8, COASY, COBL, COPB2, COPE, COPS3, COQ9, COX17, CRYBG3, CSDE1, CSPP1, CTDSP2, CTNNA1, CTNND1, CTPS1, CYRIB, DCAF1, DCTD, DDHD2, DDX46, DEAF1, DENND4B, DERL2, DGKH, DHFR, DIABLO, DNAJB14, DNASE1L1, DNPEP, DOCK7, DPM2, DPYD, DYRK1A, EFCAB11, EFNA1, EGF, EIF4E2, EIF4G2, EMP3, ENO3, ERP29, EVA1C, EXOG, EYA4, F3, FAM111B, FAM204A, FAS, FASTK, FBXO28, FGFR1, FHOD3, FIS1, FKBP1B, FKBP9, FLOT1, FLT3LG, FOXM1, FSD1L, FTO, GABPA, GABPB1, GABPB2, GALE, GAPVD1, GARNL3, GFM2, GMPR2, GNB1L, GNE, GSTM4, GTF2I, HACE1, HAT1, HDAC9, HM13, HMGB1, HMGCR, HNRNPA2B1, HNRNPDL, HSD17B6, HUWE1, IFT22, IGF2BP2, IL6, ILDR2, IMPDH1, ING4, INTS14, ISOC2, ITGA7, ITGAE, IVNS1ABP, KANSL2, KIAA0232, KIAA0408, KIAA0586, KIAA1191, KIFC3, KMT2B, KMT2D, KYAT1, LAMTOR2, LDLR, LIN52, LMBR1, LMCD1, LOXL1, LRRC27, LRRC75A, MBNL1, MDM2, MED1, MED12L, MED30, MEMO1, MEST, METTL5, MFF, MGA, MINDY1, MNAT1, MOK, MR1, MRPS17, MRPS33, MSANTD3, MTHFSD, MTIF2, MTIF3, MTX2, MYL6, NAA20, NAF1, NAT1, NCK1, NCOA1, NDUFAF6, NEK11, NEURL4, NFATC2IP, NME6, NMRK1, NOD1, NR2C2AP, NRM, NRP1, NUMB, NUP42, NUP62CL, OPA1, OSBPL3, OXA1L, PABPC4, PACSIN2, PALM, PAQR3, PDE8A, PDGFA, PDPR, PEF1, PER3, PHF20, PHF21A, PHLDB1, PILRB, PIP4P2, PIP5K1A, PLSCR1, POLG, POLL, PPFIA2, PPIP5K2, PPOX, PPP1R16A, PPP3CB, PPP6R2, PRC1, PRDM4, PRKAB2, PRKAR2B, PRMT1, PROSER3, PRR14, PSMC2, PTCD2, PTCH1, PTS, PUM2, PUS1, PUS7L, PXN, PYCR1, RAB30, RABGGTB, RACGAP1, RBM14, RBM3, RGL1, RNF121, RNF167, RPL10, RPLP0, RPLP2, RPS19, RPS27, RPUSD3, RRP8, RTF2, SAR1A, SCAF1, SCD, SEC22C, SEMA3C, SEPHS1, SEPTIN7, SERINC5, SETD2, SETD5, SFMBT1, SGMS2, SHC1, SLC11A2, SLC20A1, SLC35A3, SLC37A3, SLC47A1, SLC71A1, SMAD6, SMARCA2, SMC4, SNRNP70, SNX16, SORBS2, SPIDR, SRRM1, SRSF3, SSR2, STRADA, STX17, SUGT1, SUN2, SYDE1, TBC1D12, TBCEL, TCEAL8, TCF20, TCTN1, TEAD1, TENT2, TIMM9, TLE1, TMEM116, TMEM120A, TMEM138, TMEM147, TMEM267, TMEM41A, TMEM50B, TMEM65, TOP6BL, TOPORS, TOR2A, TPM3, TPT1, TRAPPC1, TRIM2, TRMO, TRMT11, TRMT2B, TSEN15, TSPAN17, TTF2, TUBGCP2, TXN2, TXNL4A, TYK2, UBAC2, UBAP2, UBAP2L, UBE2D1, UBE2V1, UBQLN1, UBXN6, UEVLD, UGP2, UNK, UNKL, UPP1, UQCRQ, USP10, VDAC3, VPS13B, VPS54, WARS1, WDR73, XRN1, YEATS2, ZBTB37, ZBTB38, ZFYVE21, ZGRF1, ZMYM4, ZNF202, ZNF225, ZNF248, ZNF266, ZNF33A, ZNF33B, ZNF568, ZNF608, ZNF696, ZNF740, ZNF75A, ZNF814, ZZZ3

Column: 41598_2020_65638_MOESM7_ESM.xlsx-13_All_T24_vs_T1_SE-geneSymbol
Caption: Supplementary Table S7
Genes (393): ABI2, ACSF3, ACTR3B, ADRM1, AGBL3, AGPAT4, AGPAT5, AGPS, AHI1, ALG13, ANK3, ANKRD12, ANLN, ANXA2, ANXA4, AP1G1, AP3S2, APBB2, ARFGAP2, ARFIP1, ARGLU1, ARHGEF40, ASPH, ATP13A3, ATP5PB, ATRIP, AVL9, B3GALNT2, BAG1, BBC3, BCAR1, BEX3, BNC2, BORCS8-MEF2B, BPTF, BRCC3, BRPF3, BTN3A3, C16orf46, C9orf85, CALCRL, CALD1, CAP2, CAPN7, CARS2, CASP4, CAST, CASTOR1, CBLB, CCDC14, CCDC150, CCDC157, CCDC91, CD47, CDC25B, CDH11, CDK5RAP3, CENPS-CORT, CEP192, CEP250, CFAP410, CGGBP1, CHEK1, CHKA, CHM, CHN1, CIC, CLASP1, CLDN15, CLDND1, CLN6, CLSPN, CLYBL, CNIH1, CNIH2, COA8, COASY, COBL, COPB2, COPE, COPS3, COQ9, COX17, CRYBG3, CSDE1, CSPP1, CTDSP2, CTNNA1, CTNND1, CTPS1, CYRIB, DCAF1, DCTD, DDHD2, DDX46, DEAF1, DENND4B, DERL2, DGKH, DHFR, DIABLO, DNAJB14, DNASE1L1, DNPEP, DOCK7, DPM2, DPYD, DYRK1A, EFCAB11, EFNA1, EGF, EIF4E2, EIF4G2, EMP3, ENO3, ERP29, EVA1C, EXOG, EYA4, F3, FAM111B, FAM204A, FAS, FASTK, FBXO28, FGFR1, FHOD3, FIS1, FKBP1B, FKBP9, FLOT1, FLT3LG, FOXM1, FSD1L, FTO, GABPA, GABPB1, GABPB2, GALE, GAPVD1, GARNL3, GFM2, GMPR2, GNB1L, GNE, GSTM4, GTF2I, HACE1, HAT1, HDAC9, HM13, HMGB1, HMGCR, HNRNPA2B1, HNRNPDL, HSD17B6, HUWE1, IFT22, IGF2BP2, IL6, ILDR2, IMPDH1, ING4, INTS14, ISOC2, ITGA7, ITGAE, IVNS1ABP, KANSL2, KIAA0232, KIAA0408, KIAA0586, KIAA1191, KIFC3, KMT2B, KMT2D, KYAT1, LAMTOR2, LDLR, LIN52, LMBR1, LMCD1, LOXL1, LRRC27, LRRC75A, MBNL1, MDM2, MED1, MED12L, MED30, MEMO1, MEST, METTL5, MFF, MGA, MINDY1, MNAT1, MOK, MR1, MRPS17, MRPS33, MSANTD3, MTHFSD, MTIF2, MTIF3, MTX2, MYL6, NAA20, NAF1, NAT1, NCK1, NCOA1, NDUFAF6, NEK11, NEURL4, NFATC2IP, NME6, NMRK1, NOD1, NR2C2AP, NRM, NRP1, NUMB, NUP42, NUP62CL, OPA1, OSBPL3, OXA1L, PABPC4, PACSIN2, PALM, PAQR3, PDE8A, PDGFA, PDPR, PEF1, PER3, PHF20, PHF21A, PHLDB1, PILRB, PIP4P2, PIP5K1A, PLSCR1, POLG, POLL, PPFIA2, PPIP5K2, PPOX, PPP1R16A, PPP3CB, PPP6R2, PRC1, PRDM4, PRKAB2, PRKAR2B, PRMT1, PROSER3, PRR14, PSMC2, PTCD2, PTCH1, PTS, PUM2, PUS1, PUS7L, PXN, PYCR1, RAB30, RABGGTB, RACGAP1, RBM14, RBM3, RGL1, RNF121, RNF167, RPL10, RPLP0, RPLP2, RPS19, RPS27, RPUSD3, RRP8, RTF2, SAR1A, SCAF1, SCD, SCHIP1, SEC22C, SEMA3C, SEPHS1, SEPTIN7, SERINC5, SETD2, SETD5, SFMBT1, SGMS2, SHC1, SLC11A2, SLC20A1, SLC35A3, SLC37A3, SLC47A1, SLC71A1, SMAD6, SMARCA2, SMC4, SNRNP70, SNX16, SORBS2, SPIDR, SRRM1, SRSF3, SSR2, STRADA, STX17, SUGT1, SUN2, SYDE1, TBC1D12, TBCEL, TCEAL8, TCF20, TCTN1, TEAD1, TENT2, TIMM9, TLE1, TMEM116, TMEM120A, TMEM138, TMEM147, TMEM267, TMEM41A, TMEM50B, TMEM65, TOP6BL, TOPORS, TOR2A, TPM3, TPT1, TRAPPC1, TRIM2, TRMO, TRMT11, TRMT2B, TSEN15, TSPAN17, TSTD3P, TTF2, TUBGCP2, TXN2, TXNL4A, TYK2, UBAC2, UBAP2, UBAP2L, UBE2D1, UBE2V1, UBQLN1, UBXN6, UEVLD, UGP2, UNK, UNKL, UPP1, UQCRQ, USP10, VDAC3, VPS13B, VPS54, WARS1, WDR73, XRN1, YEATS2, ZBTB37, ZBTB38, ZFYVE21, ZGRF1, ZMYM4, ZNF202, ZNF225, ZNF248, ZNF266, ZNF33A, ZNF33B, ZNF568, ZNF608, ZNF696, ZNF740, ZNF75A, ZNF814, ZZZ3

Column: 41598_2020_65638_MOESM9_ESM.xlsx-1_T1vsT0_TEs-Gene_ID; 41598_2020_65638_MOESM9_ESM.xlsx-1_T1vsT0_TEs-Gene_Name
Caption: Supplementary Table S9
Genes (11): CCDC50, MORN2, PHC3, POP5, RANBP10, RPS6KB2, TIMM8A, ZC3H10, ZDHHC6, ZNF263, ZNF808

Column: 41598_2020_65638_MOESM9_ESM.xlsx-2_T24vsT1_TEs-Gene_ID
Caption: Supplementary Table S9
Genes (147): ACACB, ACP1, AGBL5, AKAP8L, ANKFY1, APIP, ARF6, ATP5F1C, ATP5MF, ATP5MJ, BOLA3, C12orf75, CAD, CCNI, CES2, CFAP298, CHPT1, CHURC1, EEF1G, EEF2, EIF2AK4, EIF3L, EIF4A2, EIF4B, EIF4EBP2, ELOA, ERCC1, FBXW7, FEM1C, FTH1, GDE1, GGA1, HDAC5, HEATR5B, HIVEP2, HMX1, HNRNPUL2, HSPA13, KATNIP, KLF3, LEPROT, LRIG2, LYRM2, MAGOHB, MIER1, MRPL18, MRPL22, MSANTD3, MTOR, NCKAP5L, NEURL4, NFRKB, NFYA, NOP53, NOP56, OGT, PANK2, PCGF2, PCMT1, PET100, PFDN6, PLA2G12A, POLR2F, PPP1R15B, PRDX3, PRMT3, PTPN4, RACK1, RANBP10, RBMXL1, RNF10, RNF139, RNF181, RPL11, RPL13, RPL13A, RPL24, RPL27, RPL3, RPL35A, RPL37A, RPL4, RPL5, RPL6, RPN1, RPS11, RPS14, RPS15A, RPS18, RPS23, RPS4X, RPS6, RPS7, RPSA, SAMD8, SAP18, SARNP, SATB1, SATB2, SDHAF3, SEM1, SGCB, SHC1, SMG1, SNRPE, SRPRA, STAMBPL1, STK11IP, SZT2, TADA1, TFEB, TMEM165, TMEM62, TMX4, TOMM5, TOMM6, TOX4, TPGS2, TPT1, TRAF3, TUBG2, UBE2Q2, UBR4, UGGT1, UQCC2, UROS, USP31, VCF2, YWHAE, ZCCHC10, ZHX1, ZMYM3, ZNF180, ZNF256, ZNF26, ZNF263, ZNF284, ZNF398, ZNF484, ZNF548, ZNF566, ZNF592, ZNF680, ZNF77, ZNF79, ZNF8, ZNF83

Column: 41598_2020_65638_MOESM9_ESM.xlsx-2_T24vsT1_TEs-Gene_Name
Caption: Supplementary Table S9
Genes (146): ACACB, ACP1, AGBL5, AKAP8L, ANKFY1, APIP, ARF6, ATP5F1C, ATP5MF, ATP5MJ, BOLA3, C12orf75, CAD, CCNI, CES2, CFAP298, CHPT1, CHURC1, EEF1G, EEF2, EIF2AK4, EIF3L, EIF4A2, EIF4B, EIF4EBP2, ELOA, ERCC1, FBXW7, FEM1C, FTH1, GDE1, GGA1, HDAC5, HEATR5B, HIVEP2, HMX1, HNRNPUL2, HSPA13, KATNIP, KLF3, LEPROT, LRIG2, LYRM2, MAGOHB, MIER1, MRPL18, MRPL22, MSANTD3, MTOR, NCKAP5L, NEURL4, NFRKB, NFYA, NOP53, NOP56, OGT, PANK2, PCGF2, PCMT1, PET100, PFDN6, PLA2G12A, POLR2F, PPP1R15B, PRDX3, PRMT3, PTPN4, RACK1, RANBP10, RBMXL1, RNF10, RNF139, RNF181, RPL11, RPL13, RPL13A, RPL24, RPL27, RPL3, RPL35A, RPL37A, RPL4, RPL5, RPL6, RPN1, RPS11, RPS14, RPS15A, RPS18, RPS23, RPS4X, RPS6, RPS7, RPSA, SAMD8, SAP18, SARNP, SATB1, SATB2, SDHAF3, SGCB, SHC1, SMG1, SNRPE, SRPRA, STAMBPL1, STK11IP, SZT2, TADA1, TFEB, TMEM165, TMEM62, TMX4, TOMM5, TOMM6, TOX4, TPGS2, TPT1, TRAF3, TUBG2, UBE2Q2, UBR4, UGGT1, UQCC2, UROS, USP31, VCF2, YWHAE, ZCCHC10, ZHX1, ZMYM3, ZNF180, ZNF256, ZNF26, ZNF263, ZNF284, ZNF398, ZNF484, ZNF548, ZNF566, ZNF592, ZNF680, ZNF77, ZNF79, ZNF8, ZNF83

Column: 41598_2020_65638_MOESM2_ESM.xlsx-1_T1vsT0_protein-Gene_ID
Caption: Supplementary Table S2
Genes (82): AEN, AKR1C1, ANKRD27, BTG2, CDKN1B, CLK4, CSRNP1, CSRNP2, DCP2, DISP1, FBXW7, FOSB, GADD45A, GTF2E1, HIC2, IER5, IL12A, INTS6, KIAA0753, KLF10, KLF11, KLF6, KLHL28, KMT2E, KRCC1, LINS1, LRIG2, MED10, MTNAP1, MTRFR, NFKBIA, OGT, OTUD7B, PANK1, PHF12, PHF23, PLEKHO2, PLK3, POGZ, PRR14L, RBM7, RESF1, RNF146, RSBN1, RSBN1L, S100PBP, SENP5, SERTAD1, SMAD7, SOCS3, SRSF5, SS18L1, TENT4A, TGIF1, TNRC6A, TOB2, UCHL1, ULBP3, USPL1, WDCP, YEATS2, YJEFN3, ZBED8, ZC3H10, ZFP14, ZFP36, ZFP62, ZKSCAN3, ZNF133, ZNF217, ZNF227, ZNF248, ZNF324B, ZNF397, ZNF419, ZNF445, ZNF471, ZNF550, ZNF594, ZNF605, ZNF607, ZNF691

Column: 41598_2020_65638_MOESM2_ESM.xlsx-1_T1vsT0_protein-Gene_Name
Caption: Supplementary Table S2
Genes (83): AEN, AKR1C1, ANKRD27, BTG2, CDKN1B, CLK4, CSRNP1, CSRNP2, DCP2, DISP1, FBXW7, FOSB, GADD45A, GTF2E1, HIC2, HOMEZ, IER5, IL12A, INTS6, KIAA0753, KLF10, KLF11, KLF6, KLHL28, KMT2E, KRCC1, LINS1, LRIG2, MED10, MTNAP1, MTRFR, NFKBIA, OGT, OTUD7B, PANK1, PHF12, PHF23, PLEKHO2, PLK3, POGZ, PRR14L, RBM7, RESF1, RNF146, RSBN1, RSBN1L, S100PBP, SENP5, SERTAD1, SMAD7, SOCS3, SRSF5, SS18L1, TENT4A, TGIF1, TNRC6A, TOB2, UCHL1, ULBP3, USPL1, WDCP, YEATS2, YJEFN3, ZBED8, ZC3H10, ZFP14, ZFP36, ZFP62, ZKSCAN3, ZNF133, ZNF217, ZNF227, ZNF248, ZNF324B, ZNF397, ZNF419, ZNF445, ZNF471, ZNF550, ZNF594, ZNF605, ZNF607, ZNF691

Column: 41598_2020_65638_MOESM2_ESM.xlsx-2_TF_correlation_GBM-Unnamed_0
Caption: Supplementary Table S2
Genes (16): PHF12, POGZ, SS18L1, YEATS2, ZFP62, ZNF133, ZNF227, ZNF324B, ZNF397, ZNF419, ZNF445, ZNF471, ZNF550, ZNF594, ZNF605, ZNF607
